Paper: PMC9559086
Source: Rummagene, which extracts columns of genes from supplementary tables. Genes are given as human symbols even where the study used another organism, and not in the table's order.

Column: mmc5.xlsx-Supplemental_Table_1-Unnamed_0
Caption: Supplemantal Table 1-3
Genes (867): A2M, ABL2, ACP1, ACP5, ACVRL1, ACY1, ADAM9, ADAMTS13, ADIPOQ, ADM, ADSL, AFM, AGER, AGR2, AGRP, AGT, AHSG, AIF1, AIMP1, AIP, AK1, AKR1A1, AKR7A2, AKT2, ALB, ALCAM, ALDOA, AMH, AMIGO2, ANG, ANGPT1, ANGPTL4, ANK2, ANXA1, ANXA2, ANXA6, APCS, APOA1, APOB, APOD, APOE, APOL1, APOM, APP, ARG1, ARSA, ARSB, ASAH2, ASGR1, ATP5F1B, ATP5PO, AURKA, AZU1, B2M, BAD, BCAM, BCAN, BCAR3, BCL2A1, BCL2L1, BCL6, BDNF, BGLAP, BGN, BID, BMP1, BMP6, BMP7, BMPR1A, BOC, BPI, BRF1, BSG, BST1, BTK, C1QBP, C2, C3, C5, C6, C7, C9, CA1, CA13, CA3, CA4, CA6, CA9, CADM1, CADM3, CALR, CAMK1, CAMK1D, CAMK2B, CAMK2D, CAPG, CASP10, CASP3, CAST, CAT, CCDC80, CCL1, CCL11, CCL14, CCL15, CCL16, CCL17, CCL18, CCL21, CCL22, CCL23, CCL25, CCL26, CCL28, CCL3L1, CCL4L1, CCL5, CCL7, CCN2, CCN4, CCN6, CD109, CD163, CD177, CD200, CD200R1, CD209, CD226, CD27, CD274, CD300C, CD33, CD36, CD38, CD48, CD55, CD59, CD5L, CD63, CD84, CD86, CD93, CDC42BPB, CDH1, CDH15, CDH2, CDH3, CDH5, CDH6, CDKN1B, CDNF, CDON, CEBPB, CFB, CFD, CFH, CFHR5, CFI, CFL1, CFP, CHGA, CHI3L1, CHIT1, CHKB, CHL1, CHRDL1, CHST15, CKAP2, CKB, CKM, CLC, CLEC11A, CLEC1B, CLEC4M, CLIC1, CLU, CMPK1, CNDP1, CNDP2, CNTFR, CNTN1, CNTN2, CNTN4, COL18A1, COL8A1, COLEC11, COLEC12, COMMD7, COTL1, CPB2, CPE, CPNE1, CRELD1, CRIPTO, CRK, CRLF2, CRP, CRYZL1, CSF1, CSF3, CSK, CSRP3, CST1, CST2, CST3, CST5, CST6, CTSA, CTSB, CTSD, CTSF, CTSG, CTSH, CTSS, CTSV, CTSZ, CX3CL1, CXCL1, CXCL11, CXCL12, CXCL13, CXCL16, CXCL6, CXCL8, CYCS, CYP3A4, DAPK2, DBNL, DCN, DCTN2, DCTPP1, DDR2, DDX19B, DIABLO, DKK1, DKK3, DKK4, DKKL1, DLL1, DPP7, DPT, DSC2, DSCAM, DSG1, DUSP3, DYNLRB1, DYRK3, ECE1, ECM1, EDA, EDA2R, EDAR, EFEMP1, EFNA2, EFNA3, EFNA4, EFNA5, EFNB1, EFNB2, EFNB3, EGF, EGFR, EHMT2, EIF4G2, EIF4H, EIF5, EIF5A, ELANE, ENG, ENO1, ENO2, ENPP7, ENTPD1, ENTPD3, ENTPD5, EPB41, EPHA1, EPHA2, EPHA5, EPHB2, EPHB4, EPHB6, EPO, ERAP1, ERBB3, EREG, ERP29, ESAM, ESD, ESM1, ETHE1, F10, F11, F2, F3, F5, F7, F9, FABP1, FABP3, FAM107B, FAM3B, FAM3D, FAP, FAS, FASLG, FCER2, FCGR2A, FCGR2B, FCGR3B, FCN1, FCN2, FCN3, FER, FETUB, FGF19, FGF2, FGF8, FGFR1, FGFR3, FGFR4, FGG, FGR, FLRT2, FLRT3, FLT3, FLT3LG, FLT4, FN1, FRZB, FSTL1, FSTL3, FTCD, FUT5, FYN, GAPDH, GAS1, GCG, GDF11, GDF15, GDF2, GDF5, GDF9, GDI2, GFRA1, GFRA2, GFRA3, GHR, GHRL, GNLY, GNS, GOT1, GP1BA, GP6, GPC5, GPC6, GPD1, GPI, GPNMB, GPT, GRAP2, GRB2, GRK2, GRN, GSN, GSTP1, GZMA, H1-2, H2AC25, H2AZ1, H2BC21, H3C1, HAAO, HAMP, HAPLN1, HAVCR2, HDAC8, HEMK2, HGF, HGFAC, HHLA2, HINT1, HJV, HK1, HK2, HMGB1, HMGN1, HNRNPA2B1, HNRNPAB, HP, HPGD, HPX, HRG, HS6ST1, HSD17B10, HSP90AB1, HSPA1A, HSPA8, HSPB1, HSPD1, HTRA2, IBSP, ICAM1, ICAM2, ICAM3, ICAM5, ICOSLG, IDE, IDS, IDUA, IFNAR1, IFNB1, IFNG, IGF1, IGF1R, IGF2R, IGFBP1, IGFBP2, IGFBP3, IGFBP4, IGFBP5, IGFBP6, IGFBP7, IL10RA, IL10RB, IL12RB2, IL13RA1, IL15RA, IL16, IL17RA, IL17RB, IL17RC, IL18BP, IL18R1, IL19, IL1A, IL1B, IL1R1, IL1R2, IL1RAP, IL1RAPL2, IL1RN, IL2, IL22RA1, IL22RA2, IL23R, IL27RA, IL2RA, IL3, IL33R, IL34, IL36A, IL37, IL5RA, IL6R, IL6ST, IMPDH1, IMPDH2, INHBA, INSR, IRF1, ISG15, ISLR2, ITIH4, JAG1, JAK2, JAM2, JAM3, JUN, KAT6A, KDR, KEAP1, KIT, KLK11, KLK12, KLK13, KLK14, KLK3, KLK6, KLK8, KLKB1, KNG1, KPNB1, KRAS, KREMEN2, KRT18, KYNU, L1CAM, LAG3, LAYN, LBP, LCMT1, LCN2, LDHB, LEP, LEPR, LGALS2, LGALS3, LGALS3BP, LGALS7, LGALS9, LGMN, LIFR, LILRB1, LILRB2, LMAN2, LPO, LRIG3, LRP1, LRP1B, LRP8, LRPAP1, LRRK2, LSAMP, LTA4H, LTBP4, LTBR, LTF, LUM, LY86, LY9, LYN, LYPD3, LYZ, MAP2K2, MAP2K3, MAP2K4, MAPK1, MAPK11, MAPK14, MAPK3, MAPKAPK2, MAPKAPK3, MAPKAPK5, MASP1, MATN2, MB, MBL2, MCL1, MDH1, MDK, MED1, MET, METAP1, METAP2, MFGE8, MFRP, MIA, MICB, MIF, MMEL1, MMP1, MMP10, MMP12, MMP13, MMP16, MMP17, MMP2, MMP3, MMP7, MMP8, MMP9, MPO, MRC1, MRC2, MSN, MSR1, MST1, MSTN, MUC1, NAAA, NACA, NAGK, NAMPT, NAPA, NBL1, NCAM1, NCK1, NCR1, NEGR1, NID1, NID2, NME1, NME2, NMT1, NOG, NOTCH1, NOTCH3, NPPA, NRCAM, NRP1, NRXN3, NSFL1C, NTN4, NTRK1, NTRK2, NTRK3, NXPH1, OCIAD1, OLR1, OMD, OPCML, OSM, PA2G4, PAFAH1B2, PAPPA, PARK7, PCSK7, PCSK9, PDCD1LG2, PDE11A, PDE1A, PDE2A, PDE4D, PDE5A, PDGFA, PDGFB, PDGFRA, PDGFRB, PDIA3, PDK1, PDPK1, PDXK, PEBP1, PECAM1, PF4, PGD, PGK1, PGLYRP1, PI3, PIANP, PIGR, PIK3CG, PIM1, PKM, PLA2G1B, PLA2G2A, PLA2G7, PLAT, PLAU, PLAUR, PLCG1, PLG, PLXNB2, PLXNC1, POR, POSTN, PPA1, PPBP, PPIA, PPIB, PPID, PPIF, PPP3R1, PPY, PRDX1, PRDX6, PRKACA, PRKCA, PRKCB, PRKCD, PRKCI, PRKCQ, PRL, PRLR, PROC, PROS1, PRSS1, PRSS2, PRSS22, PRSS27, PRTN3, PSME1, PTEN, PTH, PTN, PTPN1, PTPN11, PTPN6, PYY, RAC1, RAC3, RAD51, RAN, RARRES2, RASA1, RB1, REG1A, REG4, RELT, REN, RET, RETN, RGMA, RGMB, RNF43, ROBO2, ROR1, RPS27A, RPS6KA3, RPS7, RPSA, RSPO3, RTN4R, S100A12, S100A4, S100A6, S100A9, SAA1, SCARF1, SCGB2A1, SECTM1, SELE, SELL, SELP, SEMA3A, SEMA3E, SEMA5A, SEMA6A, SEMA6B, SERPINA1, SERPINA10, SERPINA4, SERPINA5, SERPINA6, SERPINA7, SERPINC1, SERPIND1, SERPINE1, SERPINF1, SERPINF2, SERPING1, SET, SFN, SFRP1, SFTPD, SGTA, SH2D1A, SHBG, SHC1, SHH, SIGLEC14, SIGLEC7, SIGLEC9, SIRPA, SIRT2, SKP1, SLAMF7, SLITRK1, SLITRK5, SLPI, SMAD2, SMAD3, SMOC1, SMPDL3A, SNAP25, SNRPF, SNX4, SOD2, SOD3, SOST, SPARC, SPARCL1, SPHK1, SPINT1, SPINT2, SPOCK1, SPOCK2, SPON1, SPP1, SRC, SST, STAT1, STAT3, STAT6, STC1, STIP1, STK16, STK17B, STUB1, SUMO3, SYNCRIP, TAGLN2, TBP, TEC, TEK, TFF1, TFF2, TFF3, TFPI, TGFB1, TGFBI, TGFBR2, TGFBR3, TGM3, THBS1, THBS2, THBS4, TIE1, TIMP1, TIMP2, TIMP3, TKT, TLR2, TNC, TNFAIP6, TNFRSF10A, TNFRSF10D, TNFRSF11A, TNFRSF11B, TNFRSF13B, TNFRSF13C, TNFRSF17, TNFRSF18, TNFRSF19, TNFRSF1A, TNFRSF1B, TNFRSF21, TNFRSF8, TNFSF12, TNFSF13B, TNFSF14, TNFSF15, TNFSF18, TNFSF8, TNNI2, TNNT2, TP53, TPI1, TPM1, TPM2, TPM4, TPO, TPSB2, TPT1, TXNDC12, TYK2, TYRO3, UBB, UBC, UBE2G2, UBE2I, UBE2N, UCHL1, UFC1, UFM1, UNC5C, UNC5D, USP25, VAV1, VCAM1, VEGFA, VEGFC, VEGFD, VSIR, VTA1, VTN, VWF, WFIKKN2, WIF1, WNK3, XPNPEP1, YWHAB, YWHAE, YWHAQ, YWHAZ, ZAP70
